Paper: PMC13809463
Gene lists read by software from the paper's tables and supplementary files (Rummagene). Names were converted to human gene symbols, whatever the organism studied; row order is not kept.

Column: 42995_2026_423_MOESM2_ESM.xlsx-Supplementary_table_S5-Supplementary_Table_S5_Gene_signatures_used_to_characterizec_cell_state
Genes (18): IFNAR1, PYHIN1, BST2, IFNAR2, AXL, IFITM1, EIF2AK2, RO60, GAS6, LAMP3, TPR, KLHL20, PDE12, MX2, IFITM3, ADAR, GATA3, IFITM2

Column: 42995_2026_423_MOESM2_ESM.xlsx-Supplementary_table_S5-Unnamed_1
Genes (34): STAT1, IRF1, CAMK2A, TRIM6, CALM1, PYHIN1, IFNAR2, MNDA, OAS1, AIM2, IFNB1, UBE2G2, HTRA2, IKBKE, CDC34, IFITM2, TLR3, STING1, PYDC5, IFITM3, IFITM1, IFI16, UBE2K, BST2, TREX1, IRGM, IFNAR1, XAF1, PNPT1, CAPN2, PLSCR1, ACOD1, NDUFA13, SHFL

Column: 42995_2026_423_MOESM2_ESM.xlsx-Supplementary_table_S5-Unnamed_2
Genes (129): TRIM27, TYK2, TNFSF4, IL12RB2, NR1H4, ENPP1, SLAMF1, CD2, HAVCR2, IL18R1, NLRP6, CD14, TLR4, CD47, GIMAP5, ZC3H12A, CCR7, CRTAM, PRNP, HSPD1, IL10, CCR2, LGALS9, CD27, CLEC7A, AXL, FOXP3, BCL3, IFNB1, CEBPG, IL2, AZI2, IL33R, TLR7, SPN, PGLYRP1, JAK2, HMGB1, IL27, RARA, IL1R1, TNF, SASH3, VSIR, FLT3, IRF8, DDIT3, AVPR2, PDE4D, SLC7A5, TNFSF18, NRAS, GAS6, ITK, RIPK2, CD160, ISG15, SCRIB, EOMES, ISL1, ARID5A, CARMIL2, IL21, LTA, WNT5A, CD3E, TNFSF9, CYRIB, CD96, F2RL1, CD274, APP, TCIRG1, SCGB1A1, TNFRSF13C, NOD2, ULBP1, TLR3, IL18RAP, RUNX3, SIRPA, RIPK3, IRGM, CD276, GADD45G, NFKBIZ, PGLYRP2, LAPTM5, IL1B, PDCD1LG2, ABL1, RASGRP1, IL18, IL23R, HRAS, FADD, FZD5, PGLYRP3, IFNAR1, PTPN22, KLRK1, ZFPM1, TLR8, CD40LG, ZG16, VTCN1, PGLYRP4, TICAM2, ZP3, IL12B, SLC11A1, TXK, SLAMF6, RUNX1, GATA3, IL12RB1, IL33, IL27RA, IL36RN, TLR9, ABL2, IL20RB, C1QBP, IL23A, PYCARD, PDE4B, CD226, IL12A, RNF19B

Column: 42995_2026_423_MOESM2_ESM.xlsx-Supplementary_table_S5-Unnamed_3
Genes (88): CD55, FFAR2, EMP3, CALCRL, CD82, AXL, GPR183, ACVR1B, C3AR1, CSF1, BDKRB1, F3, GABBR1, ATP2A2, GPC3, CX3CL1, APLNR, CXCL10, CXCL9, CD14, CXCR6, ATP2B1, ADRM1, ABCA1, EREG, IL15, EIF2AK2, IL10, HPN, IFITM1, ICAM4, ICAM1, AQP9, IL15RA, CD40, FPR1, GNA15, GCH1, CD69, BST2, C5AR1, AHR, CCR7, EBI3, ATP2C1, ICOSLG, HAS2, GP1BA, DCBLD2, CCRL2, ABI1, GNAI3, CMKLR1, CXCL8, FZD5, CXCL11, CDKN1A, BTG2, CD48, CSF3, IL10RA, CSF3R, ADM, CD70, CCL22, HIF1A, HRH1, CCL17, CXCL6, CCL20, CHST2, CCL2, IL12B, GPR132, HBEGF, BEST1, ADGRE1, CYBB, IFNAR1, CLEC5A, IL18, CCL7, EDN1, ADORA2B, IFNGR2, CCL5, CCL24, ACVR2A

Column: 42995_2026_423_MOESM2_ESM.xlsx-Supplementary_table_S5-Unnamed_4
Genes (189): IL18, SLC28A2, TACR1, SERPINE1, KIF1B, SCYL3, SLC7A1, CCL25, SLC4A4, CCL3L1, HGF, IL7R, PSEN1, MMP14, ITGB8, FGF13, PTGIR, CCL8, CXCL16, CXCL9, TACR3, NDP, ITGB3, RAF1, TAFA1, P2RX4, TGFB1, CSF2, IL2, TPBG, TLR2, LPAR1, RASGRP1, TNFSF4, ROS1, CCL22, OLR1, NLRP3, TIMP1, CCL27, NPFFR2, PTPRE, LCP2, PF4V1, SLC1A2, CCL4, SLAMF1, LTB, TNFAIP6, TAPBP, NFKB1, MEP1A, ITGA5, KLF6, LIF, CCL7, KCNJ2, BMP6, TNFRSF1B, NMI, OPRK1, GDF15, IFNG, CXCL5, CXCL11, PDGFA, LY6E, STAB1, TGFA, RNF144B, TNFRSF9, MARCO, LCK, PLAUR, PDGFD, IL1RN, CCL16, RGS16, CCL17, PDPN, IL12RB2, MET, IL6, TXLNA, NFKBIA, SLC11A2, IL21, KCNA3, MSR1, FGF19, CD40LG, TNFSF9, P2RY2, TNF, TPO, SCN1B, SELL, CCL20, CXCL3, NMUR1, TLR3, LAMP3, KCNMB2, PTGER2, CCL4L2, CXCL2, NAMPT, TNFSF10, CCL3, MYC, PDGFB, OSMR, IL2RA, CXCL10, CSF1, RELA, HBEGF, SEMA4D, PTGER4, FASLG, SRI, SELE, RIPK2, IFNA1, SLC31A2, TNFSF13, IL1B, IL20, IL4R, P2RX7, IL17C, SPHK1, SLC31A1, PTAFR, INHBE, RGS1, CERS1, TNFSF15, IL22, TNFSF14, IL1R1, TLR1, LYN, NOD2, MXD1, IL18R1, IRF7, CCL11, RHOG, VEGFA, CXCL8, PDE4B, IL4, XCL1, INHBA, VIP, PVR, IRAK2, CCL2, IL18RAP, GDF7, TGFB3, IRF1, IFNW1, IL7, MEFV, IFNA2, CXCL1, RTP4, IFNB1, SLC7A2, CCL5, SGMS2, CCL19, IL2RB, FGF7, IL10, SELENOS, CSF3, IL1A, XCL2, LDLR, TNFSF8, PCDH7, SCARF1, LTA, OSM, PROK2, PIK3R5

Column: 42995_2026_423_MOESM2_ESM.xlsx-Supplementary_table_S5-Unnamed_5
Genes (70): VNN1, FGF2, BMP3, PPBP, VCAM1, IL12A, FGF18, S100A8, SCYL2, IL12RB1, CLCF1, TNF, FGF11, IL10, NFKBIZ, GDF9, CCL18, SCN11A, TNFSF12, TSLP, GDF11, GDF10, PF4, BMP8B, BMP7, IL27, TGFB2, EDA, CCL28, THBS1, CXCL12, IL26, SPP1, IL24, IL23R, CXCL6, AMH, MIF, GH1, IL23A, CCL19, CD70, UNC13D, CCL11, INHBA, SCYL1, IL13, S100A9, IL16, TNFSF11, IL33, EBI3, TNFSF9, IGF1, CCL23, IL15, FGF9, TNFSF13B, FGF22, PDGFC, FGF23, IFNL1, IL5, IL32, TSC1, VEGFC, BMP4, VEGFB, TAFA2, CXCL13

Column: 42995_2026_423_MOESM2_ESM.xlsx-Supplementary_table_S5-Unnamed_6
Genes (309): BCL2L10, P2RX7, BDKRB2, FNIP2, IL7, DNM1L, PPARD, DAP, RHOT1, ERBB3, RB1CC1, FADD, NGF, CUL4A, SFN, TNFRSF1B, IL1A, USP47, CD28, SOD2, TNFRSF25, PDK2, PTH, PDX1, TRAF2, BEX3, POU4F2, HIPK2, CLU, E2F2, YAP1, METTL21C, TMEM109, ERN1, TIMM50, TMEM238L, MYBBP1A, POLB, TRADD, TYROBP, DIABLO, PDCD10, ITPR1, CASP8AP2, TNFRSF10C, VDAC2, SGPP1, PRKCD, ATP2A3, CASP8, GGCT, TMBIM6, KRT8, NFKBIZ, ING5, CD70, CDIP1, CYCS, PAWR, ZNF385B, STK4, ZNF622, DYRK2, EYA1, DNAJC10, HRAS, EP300, IFI16, BAK1, CIB1, FGF10, CASP2, CASP10, SORT1, CRADD, LGALS12, IVNS1ABP, PERP, E2F1, PPM1F, RRP8, PDIA3, IL1B, MKNK2, PDK1, DDX5, FASTK, BMI1, HIP1, ELL3, FGFR3, IL33, PTGIS, CD38, QRICH1, BCL2L1, RNF41, MCL1, GSK3B, ERO1A, FZD9, BCL3, IER3, BNIP3L, SFRP1, MOAP1, PSEN1, IL6R, DAPK3, GPX1, RIPK3, UMOD, TNFRSF1A, CTNNB1, ERCC2, DAPK1, SNW1, DAPL1, STK3, PTPRC, JAK2, ERN2, TICAM1, STK11, SMAD3, TNFSF12, DIDO1, INHBB, SHISA5, SST, SENP1, UBE4B, MLH1, CIDEB, PCGF2, ADORA2A, RAD9A, APAF1, TMEM117, PDCD6, PHLDA3, NOX1, SGPL1, RAF1, HMOX1, RRN3, DDX3X, COL2A1, BCL2, IFNG, ATF4, IFI27L2, BAG6, DDX47, BCL2L11, P2RX4, STK25, KITLG, MAP3K5, MELK, USP28, IFI27, BRSK2, CRIP1, SHH, CAV1, ATP2A1, CASP6, MAPK9, ATAD5, JMY, FASLG, EDA2R, CD5, ADORA1, CTTN, ERCC6, CD3E, PRKDC, HMGB2, BID, MSH6, TFPT, IL2, CHAC1, INHBA, WNT4, POU4F1, NANOS3, BRCA2, WWOX, IFI27L1, PIDD1, CASP4, PYCARD, IKBKE, IFI6, CASP9, BCL2L2, GSKIP, MFF, CUL1, CEBPB, BBC3, ABL1, NDUFA13, GSK3A, GABARAP, TM2D1, ARL6IP5, G0S2, FHIT, CD24, PDE3A, ACVR1B, ITPRIP, NUPR1, AIFM1, BCL2A1, KRT18, TP53, ITGAV, FAS, PRODH, ITGAM, RHOT2, HINT1, TNFRSF10B, TP73, CHEK2, ANXA6, IL12A, SKIL, IL4, DAXX, TP53BP2, SSTR3, PML, EPHA2, SLFN12, SELENOK, MLLT11, DDIT3, CUL5, SIRT1, ZDHHC3, BAG3, TGFB1, SIVA1, TP63, PRDX2, DAB2IP, CDKN1A, DPF2, SPI1, PIK3R1, DAP3, PRKCA, TRIB3, ATM, BLOC1S2, DEDD, PARP2, COA8, PMAIP1, FLCN, RIPK1, TLR3, DELE1, AEN, CASP3, CX3CL1, DEDD2, PDPK1, NFATC4, HIPK1, RPS27L, FAIM2, DDIT4, TGFB2, PPP1R15A, BNIP3, CUL2, STK24, RNF186, MSH2, BTK, RTL10, EYA2, PPP1R13B, ATF2, CTNNA1, TNF, TOPORS, CYP1B1, MAEL, NBN, HIC1, HTRA2, SCN2A, BAX, CUL3, NF1, BRCA1, BAD, BOK, FIS1, CD27, TNFRSF10A

Column: 42995_2026_423_MOESM2_ESM.xlsx-Supplementary_table_S5-Unnamed_7
Genes (242): S100A12, CCL22, ITGA3, PF4, PRTN3, ALOX5, SELPLG, ICAM1, EMP2, LCK, ARHGEF5, FCER1G, WDR1, CRTAM, YES1, PLA2G1B, LBP, CXCL8, VAV3, IL16, CXCL2, TAFA4, CCL5, PDE4B, FFAR2, ZAP70, IL17RA, CCL4, PPBP, PIK3R1, RPL13A, GBF1, CTSG, BSG, GOLPH3, JAM3, CCL17, IL6R, CXCL13, MCOLN2, CD99L2, VCAM1, MMP2, CXCL16, CXADR, TBX21, CCL19, CXCL17, CXCL10, CD99, TGFB2, CCL2, TREM1, DBH, GATA3, NINJ1, TRPM4, CCR2, CXCR4, CRK, MDK, STAT5B, CCL25, NUP85, IL1B, AZU1, DOCK8, ADGRE2, CCR5, MYO1G, SELENOK, MADCAM1, CSF3R, ROR2, CCR7, ITGB2, CX3CR1, CCL3L1, CX3CL1, FUT4, JAGN1, ARTN, CD177, NKX2-3, PF4V1, PTPRO, PIK3CD, TNFRSF11A, CCR1, ITGB7, JAML, CNR2, TNFSF14, FYN, JAM2, EDNRB, F11R, CCL1, ITGAL, CCL4L1, NLRP12, CCL13, EXT1, CCR6, ITGA9, GPR15LG, SYK, EPX, IL6, ADD2, CCL7, C5AR1, TRPM2, EDN3, XCL2, CXCR5, LYN, PAFAH1B1, FOXJ1, DEFB104A, XCL1, PIK3CG, CRKL, CXCL6, CYP7B1, FER, CORO1A, WNK1, HCK, CCL24, CCL26, PDGFB, CCL16, ITGA4, CXCL3, CCL21, LEP, F2RL1, CNN2, EDN2, SPNS2, SLAMF8, CD300H, B4GALT1, CXCL5, SIRPA, ADA, SPN, NF1, CCL14, CXCL9, SELP, PIP5K1C, SRP54, IL17A, KITLG, PPIA, BCR, HSD3B7, FOLR2, ITGA7, CCL8, CXCL11, CCL20, MYH9, RET, SFTPD, GBA1, SELE, SELL, IRAK4, ITGB1, CKLF, ADORA1, MSN, UMOD, ELANE, XG, SLC12A2, GAS6, AIMP1, RABGEF1, FUT7, CXCL1, PODXL2, S100A9, RPS19, KIT, MSMP, ITGA6, CHGA, CXCR2, SBDS, NEDD9, SAA1, ADAM8, IL17RC, ASB2, DPEP1, PLEC, S1PR1, CSF1, CCL3, TNF, PECAM1, PPIB, S100A8, EDN1, PTN, TNFSF11, SOS1, VAV1, CCL15, CALCA, CCL18, LYST, CCL11, SLAMF1, GCNT1, NCKAP1L, EPS8, CD34, SRC, IL10, LGALS3, ANXA1, GPR183, CXCR1, ROCK1, SCG2, ITGA1, HMGB1, PREX1, TRIM55, CCL23, GPR15, CDC42, CH25H, FLT1, GP2, PIKFYVE, DEFA1

Column: 42995_2026_423_MOESM2_ESM.xlsx-Supplementary_table_S5-Unnamed_8
Genes (76): CCR7, PTPRC, CD36, PLA2G5, CD47, IFNG, MBL2, TUB, DNM2, SIRPA, PPARG, LBP, DOCK2, IL2RG, PTK2, RAB27A, ITGA2, AHSG, NOD2, LMAN2, MERTK, PTX3, CALR, SFTPA1, MFGE8, SIRPD, F2RL1, IL15RA, COLEC10, APOA1, CYBA, SOD1, BTK, FCGR1A, FPR2, ABCA7, RAB31, FCGR2B, LRP1, GATA2, FPR3, ABR, C3, SLC11A1, CCL2, BCR, TREM2, IL2RB, LYAR, SFTPD, FCER1G, RAPGEF1, RAP1A, RAP1GAP, AGER, TULP1, C2, ANO6, PLCG2, APOA2, GAS6, STAP1, CFP, APPL2, CAMK1D, NCKAP1L, MEX3B, CLEC7A, MYH9, MYO18A, PYCARD, PTPRJ, CD300LF, PROS1, IL15, COLEC11

Column: 42995_2026_423_MOESM2_ESM.xlsx-Supplementary_table_S5-Unnamed_9
Genes (9): HLA-DPB1, HLA-DOA, HLA-DMB, HLA-DRA, HLA-DQB2, HLA-DRB5, HLA-DOB, HLA-DQA2, HLA-DPA1

Column: 42995_2026_423_MOESM2_ESM.xlsx-Supplementary_table_S5-Unnamed_11
Genes (10): GZMB, KLRB1, KLRK1, FCGR3A, IFNG, GZMA, NKG7, GZMH, KLRD1, PRF1

Column: 42995_2026_423_MOESM2_ESM.xlsx-Supplementary_table_S5-Unnamed_12
Genes (5): TIGIT, TOX, PDCD1, CTLA4, LAG3

Column: 42995_2026_423_MOESM2_ESM.xlsx-Supplementary_table_S5-Unnamed_14
Genes (6): CXCR2, CXCR5, CCR6, CXCR1, CXCR3, CXCR6

Column: 42995_2026_423_MOESM2_ESM.xlsx-Supplementary_table_S5-Unnamed_15
Genes (8): CD180, KMT5B, CCR6, PTK2B, HMCES, PTPRC, GAPT, TGFB1

Column: 42995_2026_423_MOESM2_ESM.xlsx-Supplementary_table_S5-Unnamed_16
Genes (6): PAX5, BACH2, EBF1, BCL6, BLNK, IRF4

Column: 42995_2026_423_MOESM2_ESM.xlsx-Supplementary_table_S6-Supplementary_Table_S6_CyTOF_panel_with_40_markers
Genes (26): LAG3, CD68, CEACAM8, CTLA4, FCGR1A, MRC1, MSR1, CD14, KIT, C1QA, IL7R, PTPRC, C1QB, SIGLEC1, NCAM1, CD86, CD33, PDCD1, CD163, IL3RA, S100A8, FCGR3B, CD19, CD4, S100A9, CD274
